Paper: PMC9999213 (part 2 of 2)
Gene lists read by software from the paper's tables and supplementary files (Rummagene). Names were converted to human gene symbols, whatever the organism studied; row order is not kept.

Column: mmc1.xlsx-DEGs_vs_2D-DEA_NB_MSC_EC_CSc_vs_NB_2D
Caption: Multimedia component 1
Genes (955): AASDHPPT ABCC3 ABHD13 ACACB ACAP3 ACAT2 ACSS1 ACSS2 ACTG1 ACTL7B ADA ADAM12 ADAMDEC1 ADAMTS2 ADAMTS4 ADAMTS9 ADAP1 ADGRA2 ADGRA3 ADGRB1 ADGRG2 ADGRL3 AFAP1 AFMID AGBL4 AGO3 AHCTF1 AHCYL2 AKAP12 AKAP4 ALDH18A1 ALG6 ALG8 AMD1 AMMECR1L AMOT ANKRD23 ANKRD50 ANXA1 AP1S1 APEH APOC1 APOC2 ARHGAP18 ARL14EP ARL15 ARL4C ARRDC3 ARRDC4 ART5 ASAH2B ASB14 ASCL1 ASNS ASS1 ATAD2 ATAD2B ATF3 ATF4 ATG4A ATP10D ATP13A2 ATP1A3 ATXN7L3 AZI2 B4GALT3 BACH1 BAG1 BATF3 BBS2 BCL11A BCL2L1 BCL2L2 BCLAF1 BEND4 BHLHE40 BLM BLTP3A BMP7 BOP1 BPGM BRF1 BRINP1 BRINP2 C18orf21 C19orf33 C1QA C1orf21 C2 C20orf202 C20orf96 C4orf50 C7 CA12 CABCOCO1 CACNA1I CACNG4 CAD CALCOCO2 CALR CAPN14 CAPN6 CAPZA1 CBLN1 CBR3 CCDC112 CCDC150 CCDC32 CCKAR CCL16 CCL23 CCL8 CCNT2 CD164L2 CD99L2 CDC14B CDCP2 CDH13 CDHR1 CDIPT CDK13 CDK19 CDK8 CDKL3 CDKN1C CDKN2AIP CDON CELA3B CEP112 CERK CFAP36 CFI CGA CGRRF1 CHD5 CHGB CHST1 CHST13 CHSY1 CIDEB CITED1 CKAP2 CKMT1A CLDN18 CLEC4A CLK1 CLU CNR2 CNTFR COL14A1 COL3A1 COL7A1 COL9A3 COPA COPB2 COPS3 COQ7 CORO6 CPE CPNE3 CPNE8 CRABP1 CRABP2 CRBN CREM CROCC2 CT47A5 CT47A7 CWC22 CWC27 CYB561A3 CYBC1 CYGB CYLD CYP1B1 CYP27B1 CYRIB CYSLTR1 CYSLTR2 DBF4B DBH DCTN4 DDI2 DDX59 DEFB105B DENND1A DENND6A DESI1 DFFB DHCR24 DHX32 DHX9 DIPK1A DIXDC1 DKK1 DKK2 DLGAP2 DLK1 DMRTA2 DMRTC1 DNAH2 DNAJA2 DNAJB1 DNAJC28 DNAJC6 DNMBP DOCK10 DOCK5 DPY19L3 DPYSL5 DRC12 DRC4 DTWD1 DUSP1 DUSP10 E2F5 EBF3 ECPAS EDIL3 EFCAB11 EFCAB6 EFR3A EGR1 EIF2AK3 EIF4G2 ELAVL2 ELAVL4 ELF2 ELL2 ELMO1 ELP3 ELP6 EMB EMD ENC1 EPB41L5 EPC2 EPHB2 EPHB3 EPRS1 ERCC3 ERCC6L2 ERP27 ESRRG ETNK2 ETV6 EVPLL EXO1 EXOC6B EXTL3 F11 FAM111B FAM114A2 FAM117B FAM163B FAM167A FAM227A FAM91A1 FAN1 FANCG FBXL17 FBXO15 FBXO5 FCF1 FCHSD2 FCN3 FCRL1 FGD2 FGF17 FHL2 FKBP6 FLRT3 FNIP2 FOXC2 FREM1 FRMD4A FRZB FSD1 FSHB FYN FZD3 GABPB1 GAD1 GADD45A GAL GALK2 GALNT1 GAP43 GAR1 GAS2 GATA3 GBP2 GBP6 GCLM GFI1 GFRA1 GHDC GIPC3 GJA1 GJC2 GJD2 GK GKAP1 GLCCI1 GLDC GLUD1 GMEB1 GNB4 GNRH1 GNS GOLGA6L4 GOLGA8A GOLGA8B GOLGA8R GP1BB GPC4 GPR176 GPR180 GPR22 GPR37 GPR37L1 GPR83 GPRIN3 GRIA4 GRPEL1 GSTCD GTF2E1 GTF2H3 GTPBP3 GTPBP4 H1-5 H1-6 H2AC11 H2AC14 H2AC15 H2AC17 H2AC21 H2AC8 H2BC11 H2BC12 H2BC13 H2BC3 H2BC9 H3C1 H3C11 H3C2 H3C3 H3C6 H4C12 H4C13 H4C14 H4C15 H4C4 H4C5 H4C8 HAPLN2 HAS2 HCN1 HES6 HGF HIF1A HIPK3 HIVEP1 HNRNPA0 HNRNPM HOOK2 HPF1 HS6ST3 HSD3B1 HSF4 HSFX2 HSPA1A HSPA2 HSPA5 HSPA6 HTATSF1 HTR2B HUNK ID1 ID2 ID3 IDI1 IFI35 IFITM1 IFITM2 IFITM3 IFT46 IFT74 IGDCC3 IGFBP3 IGFBP5 IGFL3 IGSF1 IGSF8 IGSF9B IK IKZF5 IL15RA IL17B IL18BP IL6ST IL9 IMMT IMPACT INHBA INSIG1 INSRR INTS13 INTS14 INTS8 INTS9 IQGAP2 IRF1 ISG15 ITGB3BP ITM2A ITPK1 JADE1 JAG1 JAM2 JKAMP JUN JUNB KAT7 KATNBL1 KCNAB1 KCNJ2 KCNN4 KIAA0040 KIF1B KIF26B KLF10 KLF11 KLHDC2 KLHDC8B KLHL15 KRT16 KRT32 KRT38 KRT6A KRTAP2-4 KRTAP5-1 KRTAP5-4 LACTB2 LACTBL1 LAMTOR3 LAS1L LAT2 LCE1E LCE4A LCN6 LDHA LDLRAD4 LENG8 LGALS2 LGI1 LHFPL2 LHX8 LIN52 LMBR1L LMNB1 LMO4 LPAR6 LPGAT1 LRCH2 LRRC4C LRRCC1 LRRTM1 LUZP2 LZTR1 MAGEA8 MALT1 MAMSTR MANEA MANF MAP2 MAP2K4 MAP2K5 MAP3K20 MAPDA MAPK10 MAPK8 MAPK9 MAPRE2 MARCHF11 MARCHF3 MARCHF5 MBIP MC4R MCM7 MCTP2 MCU ME1 MEGF6 METTL18 METTL3 MFAP4 MGAT4B MIER1 MIGA2 MIMS1 MIOS MIS12 MIS18A MIS18BP1 MIX23 MLH1 MMGT1 MOCS2 MPP1 MPPE1 MPZ MRAS MRPL1 MRPL3 MRPS27 MSANTD3-TMEFF1 MSH3 MSH5 MSMP MTF2 MTHFD2 MTMR9 MTUS1 MUC5AC MVB12A MVB12B MXI1 MYD88 MYLIP MYO5A MYO6 N4BP1 NACC2 NARS1 NBR1 NEB NECAB3 NEDD4L NEIL3 NELFCD NELL2 NFASC NFIL3 NFYB NHSL3 NIPAL2 NLRP9 NOL9 NPR2 NPY NQO1 NR2F2 NRCAM NRG4 NRP1 NRP2 NT5C2 NT5C3A NT5E NTN5 NTNG1 NUDCD3 NUDT4 NUF2 NUPR1 NVL NXT2 ODC1 ODF2L OLA1 OLFML2B OR10W1 OR2W3 OR4C45 OR52K2 OSBPL3 OSMR P2RX1 P2RY4 PABPC1L PACSIN2 PAK1 PAK3 PALMD PARD3 PARN PARP9 PARVA PCCA PCDH18 PCMTD2 PDCD6IP PDE3A PDE4B PDE6H PDGFRA PDK1 PDLIM5 PDP1 PF4V1 PFKFB3 PFKFB4 PGM2 PHAF1 PHLDB2 PIBF1 PIF1 PIGN PIP4K2B PIPOX PITPNC1 PLAA PLBD2 PLCXD1 PLEKHA1 PLEKHA2 PLK2 PLPP3 PLPPR3 PLPPR4 PLS3 PLSCR1 PLXDC2 PMP22 PNPLA3 POLA1 POLB POLD3 PPA1 PPBP PPFIA2 PPM1L PPME1 PPP1R15A PPP2CA PRAP1 PRM3 PROM1 PRPF8 PRPSAP1 PRR16 PRSS1 PRSS12 PRSS36 PSMA4 PSME3IP1 PSTK PSTPIP1 PTGFRN PTH PTPA PTPN9 PTPRB QTRT2 RAB21 RAB26 RAD51B RAP1B RARA RARB RARS1 RASAL1 RBBP5 RBM39 RBM48 RBPJ RELN RFTN2 RGS11 RHBDD1 RHEBL1 RHOB RHOBTB1 RHOT1 RHOU RIBC1 RIMBP2 RINT1 RIOK1 RMI1 RMND1 RMND5A RNASE2 RNF112 RNF122 RNF151 RNF24 RNF8 RNMT RNPC3 RPS6KA2 RRM2 RSPH4A RSRP1 RWDD2B SAMD9 SASS6 SAXO2 SBDS SCARA3 SCN11A SCN7A SCRN3 SCUBE3 SDAD1 SDC2 SDCCAG8 SEC14L6 SEC61A2 SELENBP1 SEMA3G SEMA4C SEMA6A SEMA6C SEMA6D SEPTIN4 SERPINB10 SERPIND1 SERPINF1 SERTAD3 SF3A3 SFMBT1 SFRP1 SGPL1 SH3BGR SHOX2 SIRT1 SIRT4 SIX1 SKIC3 SLAIN1 SLBP SLC10A4 SLC12A9 SLC16A4 SLC16A9 SLC18A1 SLC1A1 SLC20A2 SLC22A2 SLC22A5 SLC22A8 SLC25A20 SLC30A4 SLC38A1 SLC38A2 SLC39A5 SLC45A1 SLC4A5 SLC5A9 SLC6A2 SLC7A11 SLC7A2 SLC7A5 SMAD5 SMAP1 SMARCA5 SMARCD3 SMC2 SMO SMOC1 SMYD4 SNCG SNRK SNTB1 SNUPN SNX13 SNX25 SNX4 SNX6 SOBP SOHLH2 SORT1 SPAG4 SPARC SPARCL1 SPATA12 SPATA31A3 SPATA31C1 SPATA46 SPDYE1 SPDYE16 SPDYE2 SPDYE2B SPDYE5 SPDYE6 SPG21 SPIN4 SPMIP4 SPMIP6 SPRY4 SPTLC2 SRSF5 SSRP1 ST6GAL2 STAT3 STK17A STRADB SULT6B1 SUPT20H SUPT3H SYCP2L SYNGAP1 SYNGR4 SYT2 SYT4 TADA1 TADA2A TAF5L TAF6L TAF7 TANC2 TARS3 TAS2R42 TASOR TATDN3 TBC1D14 TBC1D19 TBC1D9B TBCE TBL1X TBX3 TCAIM TCEA1 TCP11L2 TDRD3 TDRD7 TERF1 TERF2 TEX47 TFAP2B TFB2M TFCP2 TGDS TGFBRAP1 THAP1 THSD7A TIGD6 TIMP3 TIPARP TLCD2 TLE1 TM4SF1 TMEFF1 TMEM131L TMEM167B TMEM181 TMEM204 TMEM218 TMEM248 TMEM254 TMPRSS5 TNC TNFRSF21 TNK1 TNNI3K TNNT1 TNS3 TOP2B TPD52L2 TPM1 TPM2 TRAP1 TRHDE TRIM10 TRIM23 TRIM51 TRIP11 TRMT5 TRPV2 TRPV6 TSC22D1 TSC22D2 TSHZ2 TSPAN9 TSSK3 TSSK4 TSTD3P TTC21A TTC9 TTF2 TTK TTLL1 TUBB1 TXNDC11 TXNIP TXNRD1 TYR UBIAD1 UMAD1 UNC13A UNG UPRT URI1 USP1 USP33 USP53 VCPKMT VCX3A VEGFD VIP VPS54 VSNL1 VWA5B2 WASHC5 WDFY3 WDHD1 WDR41 WDR48 WDR90 WFDC2 WNK3 WNT2B XYLT1 YARS1 ZBED8 ZBTB2 ZBTB39 ZBTB44 ZC3H10 ZC3H12C ZCCHC7 ZDHHC15 ZFAND1 ZFAND2A ZFC3H1 ZFTA ZFTRAF1 ZFYVE21 ZIK1 ZMAT4 ZNF12 ZNF146 ZNF154 ZNF184 ZNF219 ZNF326 ZNF410 ZNF415 ZNF510 ZNF518A ZNF521 ZNF57 ZNF625 ZNF669 ZNF671 ZNF75D ZNF766 ZNF774 ZNF84 ZNF844 ZNF862 ZNF92 ZYG11B

Column: mmc1.xlsx-DEGs_vs_2D-DEA_NB_MSC_EC_PSc_vs_NB_2D
Caption: Multimedia component 1
Genes (522): AASDHPPT ABCB7 ABCC3 ACTR10 ACTR3 ADAMDEC1 ADAMTS2 ADGRA3 ADGRB1 ADSS2 AKAP8L ALDH18A1 ALG8 AMD1 ANKDD1A ANKRD45 ANKZF1 ANXA1 AP1S1 ARHGAP36 ARL1 ARL14EP ARL15 ARRDC3 ARRDC4 ATF4 ATG5 ATP10D ATP6V1G3 ATR AZI2 BAG1 BCHE BCL2L2 BCOR BKGD BOP1 BPHL BUB1 C1QTNF3 C20orf202 C20orf96 C4orf50 C6orf118 CABCOCO1 CABLES1 CALCOCO2 CALR CALR3 CAPN6 CASP8AP2 CCDC112 CCDC136 CCDC150 CCDC163 CCKAR CDC14B CDKL1 CDKN2AIP CEP112 CEP15 CEP41 CFAP20DC CFAP36 CFAP68 CGA CIMAP3 CLDN18 CLDN20 CLK1 CLU CNOT2 CNOT7 COG2 COL14A1 COPB2 COPS3 CPE CPNE3 CRABP2 CRACDL CRBN CRLS1 CRYGS CSGALNACT1 CTR9 CWC22 CWC27 CYGB CYLD CYP27B1 CYRIB DBF4B DBR1 DDX1 DDX59 DENND6A DFFB DGCR8 DHX9 DIXDC1 DLG4 DLX5 DNAJA1 DNAJB4 DNAJC18 DNM1L DTWD1 DYNC2I1 E2F5 EDNRA EFCAB11 EGR1 EIF4G2 ELAVL2 ELP4 EMSY ENC1 EPC1 EPC2 EPRS1 ERCC6L2 ESRRG ETNK2 ETV6 EXOC6B FAM117B FAM135A FAM227A FAM227B FAM91A1 FBXL17 FBXL3 FBXO15 FCF1 FCHSD2 FKBP6 FLRT3 FPGT FRRS1L FYN FYTTD1 GABBR1 GABPB1 GAD1 GALK2 GALNT5 GAR1 GCNT2 GEMIN7 GFI1 GFRA1 GLUD1 GMNN GNB4 GNGT2 GOLGA6L4 GOLGA8A GOLGA8B GOLGA8N GOLGA8O GOLGA8R GOLGA8T GPR180 GPR37L1 GPRIN3 GRIA4 GTF2H3 GTF3A GTPBP10 GTPBP4 H1-6 H2AC15 H2AC8 H3C1 H3C6 HAPLN2 HDX HERPUD1 HGF HIF1A HIVEP1 HNRNPA0 HOOK2 HPF1 HS6ST3 HSF4 HSPA5 HUNK ID2 ID3 IDE IFIT3 IFIT5 IFT74 IGFBP3 IGSF8 IKZF4 IKZF5 IL18BP IMPACT INSRR INTS13 INTS14 ITGA6 ITGB3BP JKAMP JUN KATNBL1 KCTD19 KIF26B KIZ KLHDC2 KLHL15 KMT2A KRTAP5-1 LACTB2 LAMTOR3 LAS1L LENG8 LIN52 LLPH LMBR1L LMNB1 LPAR6 LPGAT1 LRRC40 LRRC42 LRRCC1 LYPLA1 LZTFL1 MALT1 MAN2B2 MANEA MANF MAPK9 MBIP MCM7 MCTP2 MCU MED30 METTL18 MICAL1 MICU2 MIER1 MIS12 MIS18A MIS18BP1 MNMIP1 MOCS2 MRAS MRPL1 MRPL13 MRPL3 MRPL30 MRPS27 MS4A6A MSH5 MTHFD2 MTIF2 MTMR9 MTUS1 MVB12A NAP1L5 NARS1 NBPF4 NEB NEDD4L NEK10 NFASC NFXL1 NFYB NIFK NIPAL2 NMD3 NPEPL1 NPFFR2 NPIPB11 NPIPB3 NPIPB6 NPIPB8 NPY NQO1 NRCAM NRG1 NRP2 NSMAF NTNG1 NTS NUDCD3 NUDT21 NUF2 NVL NXT2 ODC1 OLA1 OLFML2B OR10W1 ORC4 PAK1 PAK2 PAPPA2 PARPBP PARVA PATE3 PCDH18 PCMTD2 PCYT2 PDE4B PDGFA PDRG1 PFDN4 PGM2 PHAF1 PHAX PHYHIPL PIBF1 PIGN PITPNC1 PLAA PLBD2 PLK2 PLS3 PMFBP1 POLA1 POLD3 POLH POLQ PPA1 PPBP PPFIBP1 PPID PPM1L PPP1R15A PPP2CA PRIMPOL PRPSAP1 PSMA4 PSME3IP1 PSTK PTH PTPRG PTPRN PVRIG RAB26 RAD52 RARS1 RASAL1 RBBP5 RBM39 RBM45 RFTN2 RHEBL1 RHOT1 RIOK1 RIOX2 RMND1 RMND5A RNF112 RNF6 RNMT RNPC3 RSL24D1 RSPH4A RSRP1 RWDD2B SAMD9 SCRN3 SCYL2 SEC23IP SEC61A2 SEMA6D SERPINF1 SERTAD3 SFRP1 SH2D7 SH3GLB1 SIRT1 SIRT4 SKIC3 SLAIN1 SLBP SLC16A9 SLC20A2 SLC25A20 SLC25A33 SLC2A10 SLC35A5 SLC35D1 SLC38A2 SLC38A6 SLC4A5 SLC5A6 SLC7A11 SLX4 SMARCA5 SMC2 SMG8 SNTB1 SNUPN SNX13 SNX4 SNX6 SOHLH2 SPARCL1 SPATA12 SPATA18 SPDYE1 SPDYE16 SPDYE2 SPDYE2B SPDYE3 SPDYE5 SPDYE6 SPIN4 SPRED3 SPTLC2 SRSF3 SRSF5 SRSF8 SSH2 SSRP1 ST7 STAT3 STK17A STX18 SUGT1 SUPT20H SUPT3H SYNGAP1 SYT2 TADA2A TAF7 TAF9B TAPT1 TAS2R5 TASOR TBCCD1 TBL1X TBX3 TCAIM TCEA1 TCP11L2 TDRD3 TEP1 TFAP2B TFB2M THAP1 THEM4 TM4SF1 TMEM150C TMEM204 TMEM218 TMEM254 TMEM270 TMEM39A TMEM50B TMEM91 TNNI3K TNS3 TOMM70 TPM1 TPM2 TRIP11 TRMT1 TRPA1 TSPAN9 TSSK3 TSTD3P TTC27 TTK TUBB1 TXNDC11 TXNIP TXNRD1 UBE3B UBLCP1 UBR4 UNG UPRT URI1 USP33 USP6NL USP8 VCPKMT VEGFD VIP VPS45 VSNL1 VWA8 WDR48 WDR90 WNK3 YAE1 ZBED8 ZBTB40 ZC3H12C ZC3H15 ZCCHC7 ZDHHC15 ZFAND1 ZMAT4 ZNF140 ZNF154 ZNF219 ZNF287 ZNF32 ZNF334 ZNF410 ZNF507 ZNF514 ZNF518A ZNF526 ZNF562 ZNF57 ZNF623 ZNF671 ZNF711 ZNF766 ZNF844 ZNF862 ZNF92

Column: mmc3.xlsx-DEGs_CSc-DEA_NB_MSC_CSc_vs_NB_CSc
Caption: Multimedia component 3
Genes (176): ACAD10 ADGRA2 AFF3 AGT ARHGAP36 ASCL1 ATRNL1 BHLHE40 C12orf60 C2orf15 C7 C8orf88 CABCOCO1 CAMK1G CASP4 CBR3 CCDC142 CCKAR CDKL4 CDKN1C CFI CHGB CHMP2B CPED1 CRLF1 CRYL1 DCLRE1A DDIT3 DKK2 DLK1 DTX3L DUS2 DYRK4 EBF3 EDN3 EDNRA EFNB2 ELOVL4 EPAS1 ERP27 FAABTP FAM171A1 FAR2 FGFR1OP2 FLVCR2 FRMD6 GFRA1 GPBAR1 GPC3 GPC4 GPR176 GPR22 HAS2 HDX HK1 HMGCR IFITM2 IFITM3 IGDCC3 IGF2 IGFBP5 IGSF11 IL20RB INSRR IRF2 ITM2A ITSN2 KCNJ2 KIF26B KLHL28 KPNA5 LAMA1 LAYN LBH LIMA1 LINC02210-CRHR1 LIPT1 LSAMP MACO1 MAN1C1 MAOA MAPK9 MARCHF11 MFAP4 MGAT4C MGLL MRPL30 MVP MYO10 NAP1L5 NDRG2 NECTIN3 NELL1 NEUROG2 NIPAL2 NOD1 NQO1 NRP1 NTRK2 NTS OLFM3 OR5A1 OR5AU1 OSBPL8 OSTF1 PCDH17 PI15 PLCXD3 PLEKHH1 PLPP4 PLPPR4 PLXNA2 PMP22 PPP2R2B PROKR2 PRSS3 PTCHD4 PTGER2 PTPRR RAP2C REV3L RGS17 RGS20 RIIAD1 RMDN2 S100A16 SAMD9 SAMD9L SCN2A SEL1L3 SEMA3F SERPINF1 SERPING1 SFRP1 SHD SIX1 SLC29A4 SLC6A2 SLC8A3 SLC8B1 SPARCL1 SPART SPATA2 SPATS2L SPOPL SQLE SRPX STARD9 STAT3 STK17A STK17B STXBP3 STXBP5 SUSD2 TBX2 TDRD3 TENT5A TFPI2 TM4SF1 TMEM100 TMEM229A TRAF3IP2 TRIM67 TSPAN11 TTC23 UTRN VASH1 VCAM1 VEGFD VIP VSNL1 XYLT1 ZBTB10 ZDHHC2 ZNF543 ZNF644

Column: mmc3.xlsx-DEGs_CSc-DEA_NB_MSC_EC_CSc_vs_NB_CSc
Caption: Multimedia component 3
Genes (319): ABCC3 ABCC9 ACAD10 ACBD7 ADGRA2 ADGRA3 ADGRL3 AGK AGT AKAP8L ALS2 AMOT ANGPT1 ANKRD13A ANXA6 AP4S1 APOBEC3D APOL2 ARFGEF1 ARHGAP12 ARHGAP36 ARHGEF18 ARHGEF7 ARSD ASB14 ASCL1 ATE1 ATL2 BEND4 BGN BHLHE40 BMAL2 C2orf15 C2orf81 C7 C8orf88 CAMK1G CBLN3 CBR3 CCKAR CCNE2 CDKN1C CDYL CELA3B CEP131 CFI CHCHD4 CHGB CHMP2B CIART CIDEB CLDN12 CLEC2D CLHC1 CNTNAP1 COX18 CPED1 CPLX2 CPVL CRLF1 CTSO CYLD CYSLTR1 DCUN1D1 DDI2 DDIT3 DFFB DKK2 DLK1 DNAJC1 DNAJC22 DOK6 DUS2 DUSP26 DYNC1I1 EBF3 EDN3 EFCAB10 EFCAB6 ENKUR EPAS1 EPB41L2 ERP27 ETNK2 EXOSC8 EYA4 F11R F3 FAM171A1 FAM228B FBXL2 FBXL3 FDX1 FLII FLRT3 FLVCR2 GDPGP1 GFRA1 GGT5 GJC2 GJC3 GLT8D2 GPBAR1 GPC3 GPR157 GPR176 GPR22 GRIK2 GSTZ1 H2AC15 H2AC21 H2AC8 H2BC11 H2BC12 H2BC13 H4C12 H4C5 HAS2 HDX HEATR5A HK1 HOOK1 HSD11B1L HSPA14 HSPA6 HTRA1 IDI1 IFITM2 IFITM3 IGDCC3 IGF2 IGFBP4 IGFBP5 IGSF11 IL1RN INSRR ITGA6 ITM2A ITPK1 ITSN2 JUN KATNAL1 KCNJ2 KIF16B KIF1A KIF26B KLHL28 KRT80 LAT2 LBH LHX8 LHX9 LIMA1 LINC02210-CRHR1 LIPT1 LMNA LRP1 MARCHF11 MARCHF5 MFAP4 MFGE8 MNS1 MRPL30 MTDH MTHFR MTRF1L MVP NAGK NAP1L5 NBEAL2 NDNF NECTIN3 NELL1 NEUROG2 NIBAN1 NIPAL2 NMB NMU NOL9 NPAS2 NPR2 NQO1 NRCAM NRP1 NT5E NTRK1 NTRK2 NTS NXT2 ODAM OLFML2B OR10Q1 OSBPL8 PARP9 PCDH17 PDE3A PDGFRA PDK1 PFKFB4 PI15 PIK3CA PIKFYVE PJVK PLCXD3 PLEKHH1 PLEKHM3 PLPP3 PLPP4 PLPPR3 PLPPR4 PLXNA2 PLXNA4 PLXNC1 PMP22 PPFIA2 PPM1A PPP1R12B PPP2R2B PRIMPOL PROM1 PRRG1 PRSS35 PTCHD4 PTGFRN PTPRR RAB38 RAP2C RASA2 RBM23 RCHY1 RD3 REV3L RFXAP RGS17 RGS20 RIMS1 RNF122 RWDD4 RYR3 SAMD9 SAMD9L SCAF11 SCARA3 SCN2A SCUBE3 SEL1L3 SEMA3F SEMA4C SEMA6A SERPINF1 SETD9 SIX1 SLC10A4 SLC12A9 SLC29A4 SLC35A4 SLC44A1 SLC8B1 SLIT3 SMOC1 SOBP SORD SPAG5 SPARCL1 SPATA2 SPDYE2 SPDYE2B SPDYE5 SPDYE6 SQLE SRSF2 ST3GAL6 ST8SIA5 STARD9 STAT1 STAT3 STON2 SUPV3L1 SUSD6 TAF4B TBC1D16 TBX2 TDRD7 TIMP4 TIPARP TM4SF1 TMEM167B TMEM168 TMEM245 TNNT1 TRAF3IP2 TRAFD1 TRHDE TRO TRPC1 TSNAX TSPAN11 TSPAN8 TTC14 TTC23 TTF1 USP17L7 UTRN VASH1 VCAM1 VEGFD VPS51 VSNL1 VWA5A XYLT1 ZACN ZFYVE21 ZNF143 ZNF280B ZNF326 ZNF443 ZNF521 ZNF644 ZSWIM1
